Paper: PMC8493119
Gene lists read by software from the paper's tables and supplementary files (Rummagene). Names were converted to human gene symbols, whatever the organism studied; row order is not kept.

Column: Table_1.XLSX-supplementary_info_mir204_valid-Target_Gene
Caption: the target genes of miR-204-5p, which are referenced by the respective PubMed ID (PMID; **Supplementary Table 1**)  miRTarBase information on the validated target genes for hsa-miR-204-5p, which were verified by functional miRNA–target interactions and experiments (almost all of them by luciferase reporter assays) performed by manually curated articles (referenced by the respective PubMed ID (PMID)  Click here for additional data file
Genes (34): ALPL, SOST, SNAI1, CYBB, MEIS2, TMPRSS3, SIX1, HMGA2, CDX2, EZR, CREB1, SMAD4, FOXM1, BCL2, TXNIP, USP47, RAB22A, TGFBR2, HMX1, BDNF, FOXC1, EFNB2, SNAI2, SIRT1, MMP9, CXCR4, CDC42, SOX4, JAK2, MX1, RUNX2, THRB, IGFBP2, RAB40B
